Gene lists read by software from the paper's tables and supplementary files (Rummagene). Names were converted to human gene symbols, whatever the organism studied; row order is not kept.

Genes (9): C7, C9, C12orf57, C2, C4A, C5, C6, SUPT20H, C3
Column: CEA-55-481-s001.docx-0-Unnamed_0

Paper: PMC12127065
